Paper: PMC5378171
Gene lists read by software from the paper's tables and supplementary files (Rummagene). Names were converted to human gene symbols, whatever the organism studied; row order is not kept.

Column: supp_gr.213348.116_Supplemental_Tables.xlsx-SuppTableS6-Unnamed_1
Caption: Supplemental Material
Genes (816): A1CF, AADACL3, ABI1, ACACA, ACACB, ACAD10, ACAP3, ACBD7, ACER3, ACOT11, ACOT12, ACOT13, ACSS3, ACTR3C, ADAMTS12, ADAMTS15, ADAMTS17, ADAMTSL1, ADCY2, ADGRB3, ADGRD1, ADGRV1, AFF4, AGAP1, AGAP2, AGR2, AHRR, AKAP13, AKNAD1, ALDH9A1, ALPK1, ALX1, AMOTL1, ANAPC5, ANKFN1, ANKH, ANKRD13C, ANKRD16, ANKRD18A, ANKRD28, ANKS1B, ANO1, ANO3, ANO4, ANTXR2, APC, APH1B, APTX, ARB2A, ARFGEF1, ARHGAP20, ARHGAP32, ARHGAP42, ARHGEF17, ARMH4, ARPC1B, ASIC1, ASTN2, ATAD5, ATF7, ATG10, ATL3, ATP13A4, ATP2B1, ATP5F1B, ATP5MF-PTCD1, ATP9A, ATXN2, AUTS2, B4GALT1, BASP1, BAZ2A, BCAP29, BNC2, BOLL, BRD9, BRI3BP, BTG4, BTRC, BZW2, C12orf43, C12orf56, C2CD3, C5orf22, C9, CA12, CABP1, CACNA2D1, CACNB2, CADM1, CALCR, CALN1, CAMK4, CAMKK2, CAMTA1, CAND1, CAP2, CARD11, CAV2, CCDC102B, CCDC152, CCDC171, CCDC175, CCDC50, CCDC60, CCDC62, CCDC63, CCDC91, CCDC92, CCPG1, CCT2, CD27, CD2AP, CD300LG, CD36, CD5, CD9, CD96, CDC42SE2, CDH10, CDH12, CDH13, CDH18, CDH9, CDK8, CDKN2A, CDKN3, CDS2, CEACAM18, CELF1, CEP112, CEP120, CFAP144, CFAP20DC, CHD5, CHD7, CHFR, CHPT1, CHURC1-FNTB, CIAO3, CIT, CLEC4C, CLIC4, CLNK, CLPB, CLPTM1L, CMSS1, CMYA5, CNBD1, CNGA1, CNIH1, CNTLN, CNTN1, CNTN5, COBL, COL23A1, COL24A1, COX7B2, CPE, CPLANE1, CPM, CPNE4, CPSF4, CREB5, CRMP1, CSF3R, CSMD1, CSMD3, CSNK1G3, CSRNP3, CTDSP2, CTNNBIP1, CTNND2, CTTN, CUX2, CWH43, DAB2, DAB2IP, DAO, DAP, DAZAP2, DCAF4, DCDC2, DCUN1D5, DDHD2, DDR2, DDX11, DDX46, DEK, DENR, DGKI, DHRS3, DIAPH3, DLG1, DLG2, DNAAF2, DNAH10, DNAH5, DNAJC11, DOCK3, DPF3, DPP10, DPY19L2, DPYS, DSCAML1, DSG2, DTNBP1, DYNLT4, EFCAB11, EFCAB5, EFCAB8, EFEMP2, EGFLAM, EGFR, EGLN3, EHD4, EHMT2, EIF2B3, ENGASE, ENOX1, ENTPD5, EPB41L4A, EPHA3, EPHB2, EPS15, ERC1, ESR1, ESR2, ESYT1, ETV6, EXD3, EXOC4, EXOC6, EXPH5, EXT1, EYA3, EYS, FAF1, FAM117A, FAM168A, FAM219A, FAT3, FBH1, FBRSL1, FBXL19, FBXL7, FBXO16, FBXO4, FER, FGF10, FHIP1A, FHIT, FIBCD1, FILIP1L, FNDC3A, FNTB, FOXP2, FREM1, FRMPD1, FRS2, FSTL1, FSTL4, FYB2, GAB2, GABRA4, GABRB1, GABRB3, GABRG3, GALNT18, GAS2L3, GEN1, GFRA3, GFUS, GHR, GLCE, GLIS3, GLT1D1, GLYAT, GLYATL2, GNGT1, GOLGA1, GOLGA3, GPN3, GRAMD2B, GRHL2, GRHL3, GRIA4, GRID2IP, GRIK4, GRIP1, GRM5, GTF2A1L, GYS2, H2AC6, HAGHL, HAT1, HAUS6, HBE1, HBG2, HCAR1, HCN1, HDAC5, HDAC9, HECTD4, HERC1, HFM1, HHAT, HIGD1C, HMGA2, HOMER1, HSD17B4, HSD17B6, HTR5A, HTRA1, IER3IP1, IFFO1, IFT74, IFTAP, IGFL3, IKZF3, IKZF4, IL18, IL33, IL7R, IMMP2L, INKA2, INTS13, INTS2, INTS4, IPO13, IQGAP2, IRX2, ITPR2, JAM3, JARID2, JMJD1C, JUP, KANK1, KCNAB1, KCNB2, KCNIP4, KCNK13, KCNN2, KCNQ5, KCNS3, KDM1B, KDM3B, KDM4C, KERA, KHDRBS2, KIAA0586, KIAA1217, KICS2, KIF18A, KIF1B, KIF24, KIRREL3, KLHL1, KLHL7, KLK2, KRT6C, KRT84, KRTAP5-10, KRTAP5-11, KRTAP9-7, KSR2, LAMA3, LDB2, LDLRAD3, LECT2, LGALS9C, LIN54, LIN7A, LINGO2, LIX1, LMBR1, LMBRD2, LNPEP, LPAR6, LPP, LPXN, LRFN2, LRFN5, LRP2, LRRC10, LRRC40, LRRC4C, LRRC9, LRRIQ1, LRRIQ3, LRTM3, LSAMP, LUZP2, LZIC, MACROD2, MADCAM1, MAFK, MAGI2, MAML2, MAP3K8, MAP7, MARCHF3, MAST2, MAST4, MBP, MC4R, MCC, MCEE, MCTP1, MCTP2, MDGA2, MDM2, ME3, MED13, MEF2C, MEGF10, METTL25, MGAM, MGAT4C, MIDEAS, MLEC, MLIP, MLLT3, MON2, MORN3, MOV10, MPHOSPH9, MPPED2, MROH2B, MRPL11, MS4A4A, MSR1, MSRB3, MTAP, MTHFD1, MTMR12, MTUS1, MUC19, MUC20, MUCL1, MUTYH, MYL2, MYO10, MYRFL, NAALAD2, NARS2, NAV3, NBPF3, NCAPD2, NCAPD3, NCKAP5, NCMAP, NCOR2, NDST3, NDUFB4, NELL1, NFATC2, NIM1K, NIPAL1, NIPBL, NKAIN4, NLGN1, NLN, NNT, NOD1, NOX4, NPAS3, NPR3, NRDE2, NREP, NRG2, NRXN3, NTM, NUBPL, NUP107, NUP155, OPCML, OR4F6, OR52A1, OR9A4, ORAI1, OS9, OSMR, P2RY2, P3H2, PAAF1, PACS1, PARD3, PBLD, PC, PCCA, PCDH9, PCDHA1, PCDHA10, PCDHA11, PCDHA12, PCDHA13, PCDHA2, PCDHA3, PCDHA4, PCDHA5, PCDHA6, PCDHA7, PCDHA8, PCDHA9, PCDHAC1, PCDHAC2, PCDHB7, PCDHB8, PDCD1LG2, PDCD6, PDE11A, PDE2A, PDE4D, PDGFD, PDK4, PDZD2, PEDS1, PEDS1-UBE2V1, PELI2, PGS1, PHF3, PHGDH, PIK3C2A, PIK3CD, PIK3R3, PKHD1, PKNOX2, PLAAT2, PLCB4, PLCL1, PLCXD3, PLEKHG4B, PLK3, POLN, POMGNT1, PPARA, PPARD, PPFIA2, PPHLN1, PPIP5K2, PPM1H, PPP1R12A, PPP2R5A, PPP6C, PRDM10, PRDM16, PRDM2, PRIM1, PRKAG2, PRKCH, PRKD1, PRKG1, PRKN, PRLR, PRMT3, PRMT8, PRPSAP1, PRR11, PRR16, PRSS12, PRSS23, PRTFDC1, PSD3, PTCD1, PTEN, PTGIS, PTP4A2, PTPN11, PTPRB, PTPRD, PTPRN2, PTPRO, PTPRQ, PTPRR, PUSL1, PYM1, QRFPR, RAB21, RAB2A, RAB3IP, RAG2, RAI14, RAP1A, RAP1B, RAP1GAP, RAPGEF6, RASGRP3, RB1, RBFOX1, RBM19, RBM47, RBMS2, RBPJ, RCL1, REDIC1, REEP3, REEP5, REG4, RERE, RFC1, RFLNA, RILPL2, RIMOC1, RIMS1, RIPOR2, RLIG1, RNF4, ROPN1L, RPH3A, RPL19, RPL6, RTN1, RUNX3, RUVBL2, RXYLT1, SAMD4A, SAR1B, SART1, SAXO6, SBF2, SCAF8, SCAI, SCGB2B2, SCIN, SCN9A, SDHD, SDK1, SEC11A, SELP, SEMA5A, SEMA6D, SET, SF3A3, SHANK2, SHB, SHISAL2A, SKP2, SLC12A7, SLC15A4, SLC17A5, SLC1A2, SLC1A7, SLC22A10, SLC22A5, SLC23A2, SLC24A2, SLC25A12, SLC25A37, SLC26A11, SLC26A4, SLC2A13, SLC35E3, SLC35F4, SLC39A11, SLC4A10, SLC6A13, SLC6A18, SLC6A5, SLC9A3, SLF1, SMAD4, SMARCA2, SMARCD1, SMC6, SMCO2, SNAI1, SNTG1, SNX24, SNX29, SOX6, SPAG16, SPATA17, SPEF2, SPOCK1, SPOCK3, SPTBN4, SRFBP1, SRGAP1, SRRM3, SRRM4, SSBP2, SSH1, SSH2, SSUH2, ST3GAL3, ST6GALNAC3, STAB2, STAT6, STAU2, STEAP2, STIM2, STK17A, STON1, STON1-GTF2A1L, STRBP, STXBP3, STXBP4, SUOX, SYN3, SYT1, TAFA2, TAOK3, TAPBPL, TAS2R1, TBC1D14, TBC1D30, TBCD, TBK1, TCERG1L, TDP1, TENM4, TENT2, TENT4A, TERT, TESPA1, TFCP2, THAP12, THSD4, TIMELESS, TIMP2, TLK1, TLL1, TLN2, TM4SF20, TMBIM4, TMEM132B, TMEM132C, TMEM132D, TMEM232, TMEM65, TMPO, TNFRSF9, TNFSF13B, TNKS, TNRC18, TOE1, TPH2, TPP2, TRABD2B, TRAP1, TRHDE, TRIM47, TRIM5, TRIM65, TRIO, TRPC6, TRPC7, TRPM1, TSPAN31, TSPAN8, TTC34, TTC6, TWIST1, TYR, UACA, UBE2D2, UBE2E2, UBE2QL1, UBE3B, UGDH, UGP2, UGT1A8, UHRF2, UIMC1, USP15, USP31, USP36, USP48, USP54, UVRAG, VAMP1, VAV2, VCAN, VIRMA, VPS13B, VPS13D, VPS35L, VSIG10, VTI1A, VWF, WDFY3, WDR19, WDR70, WNT2B, WNT9B, WWOX, XIRP2, XRRA1, XYLT1, YEATS4, ZBBX, ZC3H11D, ZC3H12C, ZC3H18, ZC3H7A, ZCCHC7, ZDHHC11, ZDHHC11B, ZDHHC21, ZDHHC4, ZFP64, ZFR, ZFYVE28, ZFYVE9, ZNF14, ZNF195, ZNF35, ZNF385D, ZNF438, ZNF516, ZNF622, ZNF880, ZNG1A, ZSCAN5A, ZSWIM5
